Paper: PMC3970901
Gene lists read by software from the paper's tables and supplementary files (Rummagene). Names were converted to human gene symbols, whatever the organism studied; row order is not kept.

Column: jhg2013128a.pdf-2-Unnamed_0
Genes (5): MT-ATP6 MT-CO1 MT-ND1 MT-ND4L MT-ND5
